Source: Rummagene, which extracts columns of genes from supplementary tables. Genes are given as human symbols even where the study used another organism, and not in the table's order.

Genes (13): CCL2, CCL3, CCL4, CCL5, CXCL1, CXCL10, CXCL8, IL10, IL17A, IL17F, IL27, IL5, IL6
Column: 41598_2018_Article_20301.nxml--Item_Group
Caption: with those observed in the HC group, the plasma levels of Th1-type cytokines interleukin (IL)-1**2**  Plasma Concentrations of Cytokines and Chemokines of Study Participants in Different GroupsCytokinesIFN-γIL-5IL-6IL-10IL-12IL-17AIL-17FIL-23IL-27IFN-γ/IL-5IL-10/IL-17AChemokinesCXCL1CXCL8CXCL10CXCL12αCCL2CCL3CCL4RANTESEotaxin

Paper: PMC5849767
